Paper: PMC9273953 (part 1 of 2)
Source: Rummagene, which extracts columns of genes from supplementary tables. Genes are given as human symbols even where the study used another organism, and not in the table's order.

Column: DataSheet1.xlsx-Supplemental_Table_1-Supplemental_Table_1_Characteristics_of_the_women_who_provided_myometrium_samples
Caption: Click here for additional data file
Genes (14): IL13 IL5 IL10 CXCL8 IL7 IL3 IL6 IL4 TXLNA IL1A IL2 IL11 IL15 IL9

Column: DataSheet1.xlsx-Supplemental_Table_2-Unnamed_1
Caption: Click here for additional data file
Genes (971): CNIH4 PMPCA POMGNT2 HAT1 POMP UBTD1 ARHGEF37 ZNF423 TSPAN17 NUP42 HARS1 RASSF2 PNPO ACSL1 SMIM12 PTGER3 AIMP2 SFT2D1 HEY2 SULT1B1 CD1D YPEL1 GPRIN1 CCDC88A MPDU1 HSPB6 SELENOH ATP1A1 RPP30 SELL SMAD6 SARS1 FKBP8 TUBB3 UQCRC2 RPS10 MRPL38 FAHD1 SPDL1 SLC36A4 CARD19 CDC42 PSMA2 NGLY1 OCIAD1 TIMM10 MMADHC COA4 KITLG MRPS12 SLC16A14 CSNK2A3 HYOU1 NUP85 PIGF PLPBP GREB1L DNAJC8 EMG1 VPS72 NFE2 ARRDC4 METTL5 INTS8 POP7 FARSB TARBP2 FLOT1 EIF3H ZW10 SNRPB NDUFAF4 RNGTT PRMT6 PTGES3 SRXN1 RXYLT1 RPL7A COASY TUBGCP4 MRPL12 SF3B6 PDE1C NBEA RUFY1 MCFD2 EIF2S2 KLHL25 XRCC6 TOMM6 COPS2 SSRP1 RPS4X DTWD1 DDX39A ZMAT5 PSMD10 HMGN4 AGK GSKIP PARVB TMEM167A SLC30A5 FAXDC2 LYRM1 AURKAIP1 TSFM GFUS GOT2 ZMAT2 HADHB MRPS15 ZNF207 ARPC5 NONO EIF2B1 PLGRKT GTF2H4 SDHB GTF2H2 MCTS1 LZTS1 EMC3 ACTR6 SPRTN PAM16 STYXL1 RANBP6 CNOT7 GLYR1 EID2 CLPP ELP5 UBE4A SEPHS2 CDC123 TATDN1 MMP25 SLC35F2 SNRPC TMEM267 ZNF41 LSM2 HAX1 SERPINB1 PGBD4 RPE DBF4 GALNT2 DNAJA3 SEC23IP MAD2L1BP PWP1 UBE2N EXOSC5 CMTM6 NUP205 MEMO1 CCDC12 PRMT5 SUZ12 TEK NDUFAB1 RINT1 GALNT16 UMPS PLIN3 EIF2S1 SEMA3B FAM174C DHX33 IKBIP NDC1 FAM50A E2F3 NCAM1 OGFOD1 DNM1L SMIM3 RPS8 TIPRL FABP5 MGAT2 DEF8 MTCH1 UGP2 HPRT1 PPP1R7 CPD PDGFC TSG101 PRPF31 NSMAF COL27A1 TIMMDC1 SLC25A14 YIPF1 GCA NCBP2 LIMD2 SLC16A2 TMEM138 RPL26 FASTKD3 RABGGTA CWF19L1 LTAP1 GTF2H3 NOL12 THAP12 MCUB PPP1R3C TTC13 ITGA11 COPS8 SUGT1 CXXC1 HIKESHI YIF1B DCPH1 CSF3R CCDC91 RPL21 AP2S1 WDR12 EXOSC8 DPY19L1 ECSIT PARD3B ASPSCR1 GJC2 DCTPP1 DIABLO SYTL2 CCT2 MEF2D POLR3K LDHA FCF1 PIGH PYCR3 NMD3 TOE1 TXNL4B TMBIM4 RNF181 SLC19A1 EPB41L5 PLEKHH2 ABI3 CCND3 MORF4L2 NARS1 USP1 MMD SPTBN4 LRPPRC NAA50 CRK CEP15 AFF3 INAFM2 IL17RD MRPL15 SLC22A3 PDIA6 ZNF358 AP1S1 RTCA B9D2 GLIPR1 APMAP MAP4 MRPS26 ATG4A ASNS RPUSD1 LRCH1 RNASE1 EIF6 PRPS1 ZNG1B PTRH1 SLC24A3 NAA15 SDAD1 PSMD8 ORC5 TMEM223 XRCC5 BRMS1 NAA10 VDAC3 BID EIF4EBP1 DHX34 ZXDB SRSF6 FAM234B EPRS1 CSE1L MPLKIP PRMT3 CD320 MVP ATP5MK SF3B3 IER3IP1 UST SLC12A4 ARMCX5 LAMTOR5 TRMU SSH3 TUSC2 PDZRN4 PSMA7 PSMD4 TMEM33 METTL3 RBX1 DHODH TBC1D12 BTNL9 COG3 PTGER2 APC2 PSMD1 SLC71A2 BLMH SSR3 UQCC2 ZNF480 MCEMP1 FAT3 SNRPD3 RGS14 GAR1 EPB41L1 VDAC1 SLC35B4 STRAP NRDC CAMK1 MSL3 PRKRA ZNF608 POLR3H MRPL50 NEO1 GABPB1 DDX41 NABP2 ZNF300 NUP107 PPA1 FBXW4 MAIP1 DENND5B ILF2 ATF4 KLHL17 RAB27A SPTAN1 C14orf119 NCLN FASTKD5 ABCF2 M6PR ERGIC2 HRH2 IL27RA PIGW UBE2V2 BTBD1 SENP1 STT3B ETFA LOXL1 NOL7 COX16 BMP8B COL4A6 MLH1 CDC40 SNX3 MYZAP GEMIN2 CAP1 CCT4 CTSF POLR2K PRELID1 EIF4G2 TRMT10C HIF1A ZNF513 EIF2B4 APEX2 NAE1 OSTC RPL7L1 PDCD2 TMX3 ZNF154 SLC22A4 PIGU POGLUT1 ARMC10 TMEM8B ADO S100A8 VAV3 IRAK4 HIGD1A CCT5 BMX ENO1 STOM RAB10 MBD3 FBXL5 TKT HMOX2 AHNAK PMPCB CCT3 ZNF576 PSMD12 PQBP1 VAMP7 PPBP RBIS SLC50A1 MTMR2 IMPDH1 THOC1 TMED5 VTA1 CIDEB MRPS17 DYNLT1 PHB1 MYCBP SLC35B1 SNRNP48 MYO1C ADGRL4 POP4 GFM2 ICAM2 VPS45 LYPLA1 LMAN1 C6orf120 MTERF3 NUP88 BLVRA CAMK1D EMC6 GSDMD ERP44 AP1G1 RAP1GDS1 CYBC1 ALG8 COMMD2 GDI2 TIMP1 RAE1 INTS10 IL13RA1 GPR161 PTPN21 ZNF468 IFRD2 RABEPK RFWD3 DHX9 MED8 LSM10 HDAC3 EIF3I EIF3K TAF9 MRPL35 RUVBL2 MXRA7 NME1 PSMA6 HSP90B1 GPSM2 RWDD4 TRMT2A USPL1 FBXO22 NTMT1 RPL15 CLSTN3 ABT1 UNC50 GPHRA EIF2A P3H2 LRR1 CHTOP PDRG1 TRMT5 SQOR CPSF3 HSD17B12 FERRY3 TMED2 RIT1 PDHB UTP11 NTAQ1 SUV39H2 BNIP1 MMAB ZNG1A PSMA1 PPM1A MLX RARS1 ENTR1 MFNG CARS1 RPLP0 MTRR TAF12 PRDX1 POLR3B B4GALT6 ADRB2 MRPL3 GALE POGK RAB1A MRPS10 CENPX PAPOLA PRMT1 TBC1D17 ATP23 SFXN4 TCP1 XPOT SHMT2 RPIA MTHFS PRORP RBFOX3 PLRG1 PPM1F S100A9 CCDC137 ADHFE1 CPSF4 CNOT10 ALPK1 ELOVL6 RPS7 PSMB7 NUS1 RPL32 NDUFAF1 PSMG1 CTR9 COPB1 RUVBL1 BUD31 MPHOSPH6 EIF2B3 PSMD7 RAI2 METTL13 COX7A2 TFAM LRG1 NUP160 POLR2H NCBP1 CCDC43 PSME2 SH3TC1 CBX3 ELOVL1 ORMDL1 REXO2 SNRPG SIVA1 PGD CAPZA1 PTDSS1 SRP72 KANK2 KARS1 CCDC90B DNASE1L1 VPS25 NOL11 SET NETO2 DNM1 ZNF28 CTF1 TTLL12 PYGM RNFT1 NRBP1 RECQL AGAP1 TRAPPC14 GSTM2 GTF2A2 ATG5 MRPL4 FGFR1 GUCY1A2 ARPC1A FAM234A KPNB1 EEF1E1 GORAB SDF2L1 TRAPPC3 ERH SVIL ZNF569 EEF1B2 RPS3 GTF2E2 RPN2 RGS3 MRPL14 TMEM126A CLTC DDX18 FGR EEF2KMT IARS1 CCND1 USP16 DCBLD2 PHEX RPSA STARD7 CDC42SE1 DPAGT1 GUF1 KANSL2 GSTO1 NR2C2AP SELENOF FGF7 VPS26A PDIA4 PCGF6 IQCB1 KCNIP4 MCMBP ATP5F1B PSMA3 HRAS ATP5F1C THOC2 TXNL4A ANKRD49 STOML2 CARNMT1 GALK1 CIAO2B PSMG3 TXNDC9 IFNAR2 AHNAK2 ZC3H15 ATP2A3 SERPINF2 ACSL5 GLRX3 ATG3 ID1 TMEM38B PRSS23 TMEM126B TWF1 AFDN RTF2 STRADB RARRES1 LARS1 NAT9 COPS5 ANK2 TMEM69 MOB4 CNOT2 CCT8 SHQ1 PPP4R2 NTN1 SPOCD1 ENOPH1 CACNG4 COPS3 EXOSC9 GPN1 GNB2 SSNA1 COX5B BATF RELCH NRGN HMBS PPP1R8 FBXO45 LXN TRAFD1 ING3 TRAPPC4 FAM3C DUS1L VBP1 DRG2 NMI CUEDC2 MRPS22 FREM1 SNRPF GNG10 PPIA PWWP2A ERAL1 ATP6V1D FOXP2 DNAJC4 ATP6V1E1 RPP40 UBA2 CCT6A ST6GALNAC4 SFRP2 NDUFB3 CCDC167 YARS2 COQ6 CRABP2 ENG POLE3 MED4 RAN RPA2 ID3 TNPO3 CASP3 PPA2 RRAS CHCHD4 OSMR TPP2 FOXO4 TRA2A ZXDA CEND1 POLR2C ZNF593 COX6A1 RGS19 FASTKD2 ADAM15 RAB5IF ARPC1B COMMD8 SLC31A1 HSBP1 CASTOR2 EIF1AX BCCIP IPO11 PPP2R3C CLIC3 IL18BP GTF2H1 RP9 DHX15 DENR TSHZ3 NPM3 CAND1 PYGB OLA1 UBXN4 ZNF704 EIF2B5 MPV17L2 SELENOT MICU2 SRP9 TRNT1 DPCD S100A12 EFTUD2 CCT7 TOMM22 COX10 ARMC1 LTA4H STON1-GTF2A1L CLIP3 CEPT1 SSC5D UBE2A PIP5K1C GORASP1 FKBP1A NOC2L CASP8 MSTO1 ALDH1A2 BATF3 MTX1 EIF3E PSMA4 POLD1 ATP5PB SNX25 CCNC CDK10 THOP1 SRSF3 FH SIGLEC9 PSMB3 AGTRAP C5orf22 TCTN3 SNRPD1 ME2 COPE PRDX3 MRPS16 MAGI2 PSMD11 POLR3F CEP20 NNMT SMIM15 LRWD1 LYPLAL1 SRSF8 CCDC141 BUB3 TMX1 LAMB2 PSMB5 PTS SCRN1 MID1IP1 MAD2L2 SLC7A4 MRPL22 ANAPC11 RPS19 COPZ1 ZNF239 PSMD6 PPIL1 HPF1 SLC8A1 DUSP12 CSTF2 UBE2Q1 ADSL COA7 GCLM PLEKHJ1 EI24 METTL1 SS18L2 OSTM1 EIPR1 POMGNT1 EDEM1 SENP3 UBE2E1 PAICS AAGAB RAB11A CCDC6 EIF2B2 POLR1F SLC25A5 HDAC2 ATRNL1 SRPK1 ARMC6 FBXO9 TMCO1 ARPC2 PPP1CA SELENOP QTRT1 STEAP1 CEP41 TRIAP1 RIN1 TRA2B HP MPZL1 NANOS1 PSMD13 PITHD1 CIAPIN1 STMN3 COPS4 PSMB6 MARS1 POLR2B TMEM181 PTGFRN NELFE RANBP1 TSEN15 EXOC6 MRPS11 HDAC1 SHC1 YWHAB MYL12B SNU13 SUCLG1 ALG5 SPG21 DPY30 QSOX2 PPIE XRRA1 MAST3 NDUFV2 UBA5 PTRH2 MCM3 MRPS24 UFM1 SS18L1 DCAF13 ERLIN1 STEAP3 CNEP1R1 CALR LSM1 ST20-MTHFS HSD17B10 TRMT1 C1orf162 TMEM147 CNOT9 BTF3L4 YIPF5 LMNB2 PBDC1 BRCC3 USB1 E2F4 NDUFA8 PHLPP1 STARD3NL ANAPC7 DNAAF2

Column: DataSheet1.xlsx-Supplemental_Table_2-Unnamed_2
Caption: Click here for additional data file
Genes (972): SCRN1 RUVBL2 COX7A2 YPEL1 RAB11A LRR1 CENPX STOML2 BUB3 CPSF4 INTS8 SRSF6 ANK2 POGK GPRIN1 SLC35F2 POMP AHNAK FAM234B SLC7A4 RGS14 LAMB2 COA7 THOC1 PGD VPS72 POLR1F MCTS1 TRA2A GSTO1 UBA5 PPA1 EIF6 ATP6V1D IL13RA1 CALR DNM1L MPZL1 NFE2 EIF2B5 ITGA11 RXYLT1 CLSTN3 CPD COASY DTWD1 SQOR FLOT1 RPN2 TCTN3 RRAS CCND3 PIGH HARS1 TMEM126B CCND1 RARRES1 CD320 HPF1 MYZAP CCT4 GPHRA SNU13 ARMC10 GREB1L MRPS22 SH3TC1 FBXW4 TCP1 NRDC FKBP8 KLHL17 MAP4 PRMT5 B9D2 TIPRL CCDC90B PWP1 SSNA1 TBC1D12 SLC50A1 COMMD2 SSRP1 AIMP2 RELCH SDHB IQCB1 PYCR3 WDR12 TMEM267 PAICS ABI3 ATP5PB TMCO1 CXXC1 MOB4 UBE2E1 LARS1 RAN PPIA PMPCA RAP1GDS1 UBTD1 NME1 CASP3 TMEM126A PTGFRN MAGI2 TMEM167A ATP5F1C RAE1 MRPL35 PDRG1 RTCA RNGTT NOC2L TAF9 TARBP2 IFRD2 MRPL14 ALG5 MVP PTRH1 BRMS1 TIMP1 TMED2 LRPPRC CAND1 FOXP2 NGLY1 RPP30 SMIM3 MCUB NCBP1 C5orf22 EID2 INAFM2 DEF8 UBE2N PPM1A AFDN COX6A1 LSM10 PDIA4 DNAJA3 TRIAP1 ADRB2 TRAFD1 PLRG1 NCBP2 C1orf162 DYNLT1 ATRNL1 GSTM2 ATP5MK ALPK1 USB1 TMED5 GTF2H3 DHX15 FH RASSF2 TTLL12 DIABLO ZNF239 EI24 RECQL PPP4R2 NDUFAB1 FAM234A ERAL1 CBX3 EMC3 FKBP1A SULT1B1 TTC13 FGF7 DDX18 NCLN MAST3 DHX34 GEMIN2 CDC42 PDCD2 QTRT1 ZXDA FAXDC2 CLIC3 XRCC5 NABP2 SERPINB1 EIF4G2 GTF2H1 SLC25A14 RPL26 TKT PDE1C RPL32 NOL11 LYPLAL1 PBDC1 SLC22A4 TMEM147 ING3 RBIS LYPLA1 PPP1R8 DNAAF2 HAT1 CSF3R ORMDL1 SENP3 SIGLEC9 TMEM8B PLEKHH2 RPA2 EIF2B4 ARPC2 GSKIP CAP1 NELFE SPG21 NTMT1 RGS19 RPS3 GLIPR1 DNM1 SS18L1 SPTAN1 STMN3 SERPINA3 CLPP ACTR6 SELENOF ENG COG3 GJC2 PRDX3 PAM16 ST6GALNAC4 DHODH NDC1 ERGIC2 ERP44 PDIA6 CCT8 RABGGTA SRP72 HEY2 CAMK1D CTR9 SPOCD1 COX16 GALE DUSP12 MRPS24 TRNT1 COPB1 PLIN3 APMAP METTL5 YWHAB SLC16A14 ZNF569 PSMB3 CMTM6 ST20-MTHFS AGK CEP15 XRCC6 NUP85 FCF1 MRPS12 SUGT1 EXOSC9 PCGF6 PSMB5 CYBC1 HMOX2 M6PR ZNF704 TMEM223 ATG5 RNASE1 ABCF2 ATP23 CTSF CNOT7 ATP5F1B EIF2S2 STARD7 LTAP1 YIPF5 ADSL HIGD1A CDC40 GORAB POLR2B GNB2 MRPS16 TMX1 DCTPP1 MPV17L2 USPL1 SEC23IP LRWD1 BLMH STOM NMD3 MGAT2 FBXL5 GDI2 PSMG1 USP1 SNX3 MCEMP1 CCDC167 RBFOX3 SUCLG1 MFNG MSL3 NONO ICAM2 SPDL1 HMBS EIF2S1 PNPO SLC35B1 RBX1 DHX9 TXNDC9 HSBP1 RIT1 APC2 NRGN COL4A6 RPLP0 GTF2E2 MCFD2 METTL1 PTGER3 CLIP3 SSR3 ZNF423 TSEN15 TIMMDC1 CIAO2B PSMA6 LAMTOR5 TRMT2A VDAC3 NUP107 PIGF MID1IP1 CIDEB RINT1 SENP1 METTL3 NSMAF PPP1R3C IL27RA ZNF608 NANOS1 SS18L2 FAM174C FGFR1 FASTKD5 BMX CWF19L1 CCDC91 CCT2 RAB27A CCDC43 MRPL12 ANAPC11 PLEKHJ1 ORAI1 NAA50 PGBD4 CDC123 ARHGEF37 MRPS26 PSMD8 RAB10 EEF1E1 PWWP2A PHB1 EIF4EBP1 FAT3 MTMR2 LRCH1 UBA2 DCAF13 RANBP1 FREM1 METTL13 PIGU MPHOSPH6 NCAM1 SNRPF ATG4A PYGB BRCC3 POLR3F ERH SNRPD3 ATP6V1E1 PRMT1 TAF12 MRPL4 GLRX3 COX10 SNRPC STARD3NL DNAJC4 TMEM69 FERRY3 RPL7L1 SUZ12 XRRA1 KLHL25 FAM50A RPSA PSMA1 SFT2D1 STON1-GTF2A1L YIPF1 TRAPPC4 LZTS1 FOXO4 ARRDC4 RPP40 PTPN21 ZNG1A LSM1 CCT7 EIF2A MED4 SLC19A1 DNAJC8 CARD19 EIF3H BTNL9 PDGFC SRXN1 ME2 FBXO45 ZXDB RIN1 TRMT1 UNC50 DCPH1 AHNAK2 RFWD3 IKBIP EDEM1 KANSL2 TSHZ3 MRPL38 UTP11 CSE1L RP9 VAV3 ZNF154 PPP2R3C PTS AFF3 LDHA P3H2 RANBP6 BTF3L4 TEK ARMCX5 EEF2KMT MPLKIP PITHD1 CARS1 UBE2V2 MTERF3 RPL15 PHEX SLC25A5 CEND1 CEP20 COPZ1 APEX2 CASTOR2 POLD1 HSD17B10 BMP8B HP MAD2L1BP NAT9 OSMR ENOPH1 EXOC6 RWDD4 GALNT16 TNPO3 HYOU1 MYCBP PRDX1 RAB5IF KARS1 PTGER2 COA4 VPS45 CSTF2 MLX PPIE SDAD1 SF3B6 TSG101 GALK1 POLR2H PMPCB NUS1 ABT1 POMGNT1 SSC5D UQCC2 MEF2D POP4 GLYR1 S100A8 PSMD7 MRPS17 PSMD11 SRPK1 B4GALT6 COPE E2F4 AP2S1 CLTC MLH1 COQ6 NDUFV2 SFRP2 CCT3 POLR3H GPR161 SLC16A2 HDAC3 ID1 ADGRL4 ZMAT5 TUBB3 PSMD13 PSMD12 CEP41 AP1S1 MXRA7 AP1G1 SLC24A3 LOXL1 TRMT5 PLGRKT NUP205 EPB41L5 GUCY1A2 TRMU MBD3 RPL21 RGS3 TMX3 GAR1 EMC6 CHCHD4 GUF1 UFM1 NDUFAF1 EXOSC8 COPS8 CCDC12 RPIA KITLG COPS2 DPCD CCDC141 POLE3 STRADB UMPS PSMB6 CDC42SE1 CCNC RAB1A SERPINF2 CSNK2A3 SYTL2 CNOT2 IRAK4 EMG1 CNIH4 SRSF8 SLC36A4 AURKAIP1 LTA4H IER3IP1 SRP9 SLC30A5 MORF4L2 VAMP7 STEAP3 RUVBL1 PARD3B DHX33 PSMG3 IL17RD HPRT1 SLC35B4 NAA15 ORC5 SSH3 SNRPD1 NOL7 COPS3 TWF1 DDX39A SET LRG1 DRG2 PSMD6 CRK PSMA3 ARMC6 IARS1 LSM2 NTAQ1 TUSC2 SPRTN DENR MCMBP DBF4 LIMD2 PIP5K1C PLPBP CACNG4 DCBLD2 EIPR1 PSMD1 DPY19L1 COPS4 FARSB SUV39H2 CCDC6 PSMD4 MMADHC MCM3 MRPS10 HSPB6 GSDMD SNRPG GPSM2 UGP2 POLR2C FBXO9 MTHFS CHTOP RABEPK PPM1F SELENOT RPE ADAM15 OGFOD1 EIF1AX HMGN4 CRABP2 SHC1 MTRR SNRPB NOL12 KCNIP4 IL18BP YIF1B TMBIM4 PSME2 AGAP1 PSMD10 ADHFE1 NAA10 ZNF576 DPAGT1 MTCH1 BID THOC2 ARPC1A CD1D HRAS EPRS1 PRPS1 ECSIT CAMK1 SLC71A2 ZNF41 ATG3 OLA1 DNASE1L1 MRPL22 ATF4 PSMA2 VBP1 COL27A1 EXOSC5 EIF3I PRMT3 HDAC2 BLVRA NRBP1 SELENOP SLC31A1 INTS10 NTN1 MMAB MRPL50 PSMA4 STEAP1 PDHB MICU2 MYO1C POLR2K PPBP ZNF593 CNOT9 SELENOH HRH2 LYRM1 VPS25 GCA MYL12B PRPF31 CTF1 RARS1 TMEM33 ARMC1 RPS8 KPNB1 ERLIN1 FASTKD3 RPS4X ZNF480 COX5B NR2C2AP NNMT E2F3 ZNF300 MMD PPP1CA YARS2 MSTO1 BCCIP ZNF513 SDF2L1 C14orf119 NARS1 TPP2 PDZRN4 PSMB7 EIF2B2 TATDN1 TMEM38B CEPT1 GTF2A2 PHLPP1 CIAPIN1 BATF3 GALNT2 NUP42 C6orf120 PRSS23 USP16 ZC3H15 PARVB ANKRD49 SELL NDUFAF4 HSD17B12 UBE2A DENND5B TBC1D17 DDX41 TSPAN17 RUFY1 SLC12A4 ALDH1A2 BATF UBE2Q1 NPM3 TOMM22 POLR3B DPY30 TRA2B AGTRAP SEPHS2 POGLUT1 SPTBN4 POLR3K HAX1 PPIL1 NEO1 GORASP1 FASTKD2 SMIM12 TOMM6 SVIL STRAP RPL7A MEMO1 ENO1 TMEM181 HIF1A OCIAD1 UQCRC2 BUD31 ARPC1B MTX1 LXN CUEDC2 GTF2H4 TOE1 SF3B3 STT3B TIMM10 LMNB2 ZNF468 ZMAT2 SEMA3B SMAD6 ASPSCR1 SNX25 MRPL3 CCDC88A RTF2 PIGW IMPDH1 STYXL1 PRMT6 CARNMT1 TXNL4A EIF3E PRKRA RPS10 GFUS HIKESHI FAM3C NBEA ILF2 THOP1 UBXN4 THAP12 RPUSD1 SFXN4 RNF181 ACSL5 GTF2H2 CAPZA1 GFM2 NETO2 PSMA7 NUP160 HSP90B1 FABP5 COPS5 TRMT10C RPS19 EFTUD2 LOC105375112 MRPS11 GABPB1 CNEP1R1 GPN1 XPOT MAD2L2 ENTR1 QSOX2 PPA2 BNIP1 PRELID1 PQBP1 TUBGCP4 ZNF358 RAI2 HDAC1 ACSL1 BTBD1 NAE1 REXO2 RPS7 ZNG1B ZW10 PYGM EEF1B2 VTA1 GCLM UST OSTM1 MRPL15 MED8 ALG8 TSFM NMI CCT6A PTDSS1 UBE4A POP7 ELOVL6 PTGES3 GNG10 S100A9 POMGNT2 CNOT10 FBXO22 FGR SIVA1 ATP2A3 MRPS15 TMEM138 SLC22A3 SMIM15 ZNF28 SRSF3 IPO11 CCT5 PPP1R7 VPS26A ELP5 PTRH2 S100A12 EPB41L1 RNFT1 SLC8A1 HADHB CPSF3 ZNF207 TFAM EIF2B3 CCDC137 MAIP1 AAGAB IFNAR2 ANAPC7 FAHD1 ASNS MPDU1 COMMD8 OSTC NDUFB3 NUP88 ID3 NDUFA8 PRORP CDK10 TRAPPC3 EIF3K GOT2 ETFA KANK2 ADO VDAC1 ELOVL1 SHMT2 SHQ1 MMP25 DUS1L CASP8 TXNL4B ARPC5 EIF2B1 LMAN1 SNRNP48 TRAPPC14 PAPOLA ATP1A1

Column: DataSheet1.xlsx-Supplemental_Table_7-Unnamed_1
Caption: Click here for additional data file
Genes (1233): GLB1L CLEC10A FBXL17 CCDC186 RBM43 FBXL7 TNKS LRP6 ZBTB41 GGPS1 OSBPL10 PPARD FECH ADAMTS10 HERC2 ANGEL2 RO60 MEIS2 DDAH2 KIAA0825 HOXA3 ZNF429 ULK1 RNASEH2A GOLGB1 ZNRF3 ZNF852 CAMSAP2 PIK3CB ADGRD1 CCDC7 WAC ZMYM3 ARID1B CPLX1 TOB1 RAPGEF3 EXOC1 SEPTIN10 ZNF529 RILPL1 ARSA TCP11L2 FER1L5 TNNT3 PACS2 SHROOM4 TRIM9 FBLN2 STOX2 WDTC1 CFAP68 PTPRM KLHL22 SPG11 PLA2G6 INVS MTMR11 FLCN LEO1 LTBP4 RGS5 PRIMA1 TIMM23B PTPRS SAP18 TCAF1 ATF7IP TMEM63A MON2 GNAS FRMD4A PLEKHH3 RPS6KB1 SP2 ZNF337 PABPC4L KDM2A ANXA11 VMA22 SIRT2 RGL1 TMEM131 SUCLG2 MYO5C PPP1CB PCSK5 THUMPD1 ABHD18 MTMR10 CBLN1 HOXA5 GOLM2 BBS5 SMCHD1 DIDO1 IL16 CENPC PLN ALS2CL CACNB1 LRRC37A NEDD4 AKT2 CAMKK1 LY6D GOLGA8M SLC25A36 ZNF451 YEATS2 HOXA6 EVL ZNF426 MIGA1 UNG PAN3 CTCF ACE ANKS1A SNRPN RUFY3 ZNF512 LRRN4CL ISOC1 SLU7 PPOX KCNAB1 INO80B SHPRH ACACA CLEC3B CD74 BBS9 PTPRB DNMBP CFAP92 MAP1LC3A GRIK5 ZNF664 VIRMA ACIN1 PER1 RNF20 TBC1D8B SUN1 CCS APTX RALGAPA1 DET1 MFSD11 CD99 TENT5D LRRC37B ZNF570 TRPV1 NBPF11 SELENBP1 ZNF415 ZNF76 PALM FER NOL3 ERCC6L2 DDX6 UBAP1 EBF1 CIPC ZC3H13 SETBP1 NEMP1 SMG1 YPEL3 EIF4G3 GRB10 RCOR3 MDC1 DZIP3 GPATCH8 TAF1C METTL26 H2BC21 HOXB3 MOK FHIT ZNF135 NPR2 GIGYF2 ZNF440 RNF170 CGNL1 HCFC2 AFDN ATG2B H2AC6 HPGDS MATN2 SETD1B MANBA OGT ATRX ATXN7 CEBPZOS EPHA3 CREBL2 MAP4K5 SLC30A9 SDC2 ZBTB8A ZNF18 NSD3 RALGPS2 KLF3 MFAP4 ECH1 PDE11A GATAD1 CROCC RAVER2 FNIP1 ZNF544 TOB2 ZNF439 AHDC1 RUNX1T1 TAF3 DPP8 SEC31A PARG STON1 GTF2IRD2 TAOK1 MMP28 PBX1 PPT2 ITPR2 PAMR1 ATOSA NUP214 KCNN3 PPP1R3F CASC3 ZNF587 LGI4 LYRM7 CDK13 WWTR1 ACTR3C CTPS2 ZNF568 H1-10 LRIG2 EHBP1 MIA3 ZNF236 ZNF260 MIDEAS RANBP2 ELAPOR1 DZIP1 SDCCAG8 NREP IFT172 COL14A1 KAT2B ATAD1 C2orf68 USP34 SNX29 AUTS2 IQGAP3 CPT1A ZNF10 AKAP7 PABIR2 TBC1D12 TMEM143 GALT HTATSF1 TRIM68 ZNF577 KLF4 PIR CDH12 HMCN2 EPHX2 ARMC9 ANKRD6 NBPF3 PPP4R3B MMP24OS PGCKA1 ARMC2 NUTM2A ZNF532 ACYP1 IL17RC UBAP2 GSR MELTF FAHD2A MEGF6 HIGD2A CYP4B1 AGAP6 YTHDC2 RIOK3 CREB1 HSF4 KDM4C ZNF25 ORAI3 ZMYM6 MRI1 CLHC1 TDRD3 RFX5 FRA10AC1 FAM229B CD36 FBXO10 SVEP1 HFE CNOT4 ARID4A COG5 SAXO6 TRIM74 ZNF445 C1QB RTL8C NCKAP5 LHFPL3 XAF1 TRIM41 TTN WASF2 ABI1 TMEM106B TBC1D5 ZBTB38 ZCCHC7 SKA2 TRIM56 LDB1 RBM12B PCMTD1 TCEAL4 SPECC1L RBFOX2 NUCKS1 HHIPL2 SPATA20 TPTEP2-CSNK1E ARMCX4 ZC3H11D ZFTRAF1 RBMS3 LRP2 CRTC3 TBCCD1 BIN1 PRKACA PTPN18 SLC25A12 ANKRD36C ZFP30 DPYSL2 NYNRIN PUM2 PROSER3 SYNPO SCPEP1 POM121C SIDT2 DCAF16 KIDINS220 ELK4 AKAP10 ETFDH CHURC1 MVB12A OARD1 TRERF1 MARK1 DYNC2LI1 CNOT6L DNASE1L3 TMEM254 NEK11 COL1A1 FCGRT NBPF12 DDI2 PDZD2 EXD3 CD163L1 FZD4 ZFP28 SYNE3 CRTAP LRRC28 TMEM54 RCBTB1 LIFR ZNF665 TUT4 PLEKHG3 TSC1 H2AC7 CX3CL1 EFHC1 NSRP1 EPB41L2 TMEM273 HOXA4 ST3GAL5 RGPD6 TASOR KANSL1L TSC22D1 LAMA5 MBOAT1 DENND6B QRICH1 KLF8 ING4 SMAD5 CCDC106 CCPG1 ATE1 LDLRAP1 NQO1 TOGARAM1 TVP23C-CDRT4 LHPP BTRC TNFSF12 SLF2 MPHOSPH8 KLHL27 PICK1 TBC1D3L ITM2A NCBP3 RELCH CECR2 ZNF841 CAST DACT2 R3HDM2 PNISR ZKSCAN8 NAPEPLD PPM1M ZSCAN26 NAALADL2 SF3A2 AGER CHM ZNF609 PRELP DGLUCY SLC25A17 ACCS XPC OGA ZC3H4 TC2N ANXA9 PEG3 ANKDD1B PLVAP BRD3 CTDSPL ZNF727 MEIS1 MAP7D3 CYP20A1 DCUN1D2 EIF3A ADNP ABHD14B SALL2 ERAP1 PCDH9 CUX1 NADK2 RALGAPB THRA IKZF5 IFT140 FAM13A ANKRD44 OMD NFATC2IP HDLBP RTF1 KIZ ZBTB16 NR1D1 CHD4 FOXRED2 SPDYE3 HNRNPUL1 EEF1AKMT2 CCDC40 CDC26 USP4 FSTL1 PWWP3A MSRB2 SFI1 MGMT RERE SPDYE1 PHAX TMEM200B RRAGB NPIPB13 SNX33 UBXN7 RSF1 SRGAP2B ULK2 ZRANB2 FAM204A ALAD SH2B1 CD248 EID1 ZNF449 RABEP1 ZFX CCDC191 RARG HMCES VPS13C ANKRD11 FAN1 MMRN2 ESYT2 ZSCAN25 ATG10 TBC1D15 ZNF84 DYNC2I1 ZNF234 FN3K FLRT2 CAPN5 MXD4 PLAAT3 ZNF654 CYP4X1 EXOC6B TNXB MMP23B LRCH2 ZNF462 USP30 PHF12 AFAP1L2 ANLN STX7 DENND2A GAS1 AGO1 ASAP3 BBX FAM222B CNPY4 BEX3 HERC1 RNPC3 EPDR1 CENPP INO80E JAG1 ME3 USP40 GRID1 BPTF ARB2A ARHGAP11A TTC3 CHD2 MED13 TSPOAP1 KIF16B CTTNBP2NL PHF3 BAZ1B TRIM33 CMKLR2 CYB5D2 ROGDI NDRG3 ATF7 POU6F1 LRP10 ZNF655 MUC20 TACC1 PPP1R3E GTF2IRD2B RBSN PLCXD3 PDE4D ZNF790 GGT7 MSH5 UVSSA TACC2 PAN2 TLE5 SERTM1 ZNF189 ZNF586 SNCG SPAG7 RNF146 TRANK1 ASXL2 MAPDA NLRP1 CTSG MYL5 BLTP1 LCA5 FAM53B WFDC1 ZNF514 EPS15 TMEM234 KRTAP5-11 PI16 KLHDC2 LENG8 ZNF490 ACSS3 CEP63 CASP6 CEP57L1 SKAP1 CDAN1 ELAPOR2 XPA JDP2 LUC7L LDOC1 BCAM BTN3A1 CPSF2 EP300 KDM3A CEP85L ACOX1 N4BP2L2 ZMYND8 MICU3 ACTMAP CEP295 BRD7 FBXO25 WDSUB1 CEP295NL SNUPN ZMYM2 PATJ SCAF8 RNF207 MAML2 RXRB VEGFB AKAP6 C6orf89 ATL2 C1QTNF7 CEP89 DHRS1 ARPIN DTX3 SCAMP1 RPS10-NUDT3 PLEKHM3 MFSD6 SENP7 TACR2 CPE NHLRC2 PARL NTAN1 GPS2 CYB5R3 TRMT10B JUN IFT38 PTPN12 NDUFAF6 SPAG16 SOS1 NDE1 SP140L MAPK9 SSBP3 IQUB ABCA6 CDYL DPF3 PHKB GABRR1 IGFBP6 LRIG3 PPP6R3 ZNF621 TTC9C SYTL4 PCM1 TBCK EFCAB14 FBXO7 GPR21 BGN APOL3 CD34 CYP4V2 TPCN2 PCDH18 TRIM14 ZNF431 SLC25A27 ADGRL3 ZEB1 LRRC1 NCKAP5L PRKD3 ZSWIM7 CHKB SPRY3 KIAA1328 WDR6 RNASEH1 SLC48A1 TTC21B SPATA7 PPIC SF3B2 PRICKLE2 DNMT3A GCH1 UNC45A TATDN3 HEXIM1 ZNF573 BTBD7 ZNF808 SWT1 CHD8 KANSL3 SLC25A30 PI4KB ANKRD16 PARP16 ADAMTS5 CSAD USP33 PDCD7 MORC3 SIMC1 DDX42 HSD17B6 GARNL3 MEST ZFTA TOP6BL RFTN2 SMIM14 TSC22D3 GPRASP1 APPL2 AMOT NFRKB LAMA2 CRADD RAB11FIP2 ARID4B DCHS1 PLA2G4A CRIP1 ARHGAP12 ZNF174 ADIRF CIRBP RAB22A JRK LAMA3 RHNO1 AIDA TNRC6B FGGY LRBA LMF1 POFUT3 BACE1 LAMA4 TMEM44 LTBP2 MBTD1 SCAF4 EIF5B DRC9 MBP NBN ALMS1 ACAP3 SIX5 ZNF780A METTL15 LSP1 ARHGAP33 SCMH1 STARD9 KPNA5 NRP1 ELN MUSTN1 RHOBTB1 ABHD14A MBD5 SPG7 ADAMTS16 KIAA1143 MAP3K3 FABP4 CLCN6 INSL6 DPH6 PIK3R1 POLK JMY BSDC1 CCDC122 DENND4C ZNF397 ZMYM4 KCNB1 ZNF70 ALG13 SNAPC3 ZHX1 TMEM14A RNASE1 ETFB THAP6 ZNF510 SLC35E2B SLC2A4RG N4BP2L1 ATXN3 XRN1 TOP2B SESN3 B3GNT9 KIF3B SLC27A1 NDRG2 ZBTB46 ARFGEF2 SANBR EFCAB7 ZNF487 CAPRIN2 ZFP62 ZNF521 AGAP9 BCL9 LRRC17 BTN3A3 INTS2 MVB12B RPS6KC1 HNRNPA1L2 BRD10 GPAM NEK9 CEP112 BROX STX16 ZNF564 NHS ABCA8 MANSC1 RORA SART1 CLEC2D PHC3 SNX21 PLA2G12A DDX17 YIPF4 DYNLL2 ADRB2 CALCOCO2 S100A4 TTLL5 ANKIB1 GLP2R ZNF585B INTS6L MIER1 CDK11B HSD17B14 TBL1XR1 TIA1 MYRIP ANKRD36B IL11RA ZNF721 CHKA UTRN TMEM94 CPB1 CALM3 TRIM52 FGF12 ZNF251 CSNK1G3 ABTB1 MAP2K5 ZNF780B NEIL1 SENP6 BNIP3L NEK1 RAD21 APLP2 TCEANC2 FGD6 SMIM7 SRRM1 HDGFL2 YLPM1 ATXN7L1 DDB2 BAZ2B TOR1AIP1 CRAT S100PBP DCTN2 MBD6 TPRG1 MAGI3 FBXW2 SLC6A16 STAB2 EPHB6 CPLANE1 GRAMD2B PLPP7 ZNF354B NCOA6 ANKRD36 BICD1 MLLT10 SOX13 DIP2A ZNF280D XPNPEP3 NFATC3 IP6K2 TAB1 BICRAL CAMLG MINK1 SYNGR1 CHP1 CDK12 TPCN1 SMIM19 EGFL8 G3BP2 AR RPRD2 ZSCAN2 ZFP41 FNBP1L TIRAP RTL8A NOVA1 TRIM17 TKFC WDR48 AKAP12 UBN2 ACADM SHMT1 VTI1B CTNND1 ZSCAN12 WT1 USP48 VSTM4 NBPF10 APBA1 BRD3OS ZNF346 PAPLN MAPRE2 WBP1 NKTR KMT2C HLTF AP3B1 PABIR1 CHID1 CYBRD1 MKLN1 SDF4 ANKRD42 MOCOS SCN1B ACAP2 BCL2L2 TLCD3A SLC9D1 VPS4B YTHDC1 PTPRA PATZ1 STARD5 DCAF6 AAMDC ARMCX1 SRRM2 SRSF5 SNRNP70 ZNF221 PCNT PELI2 YY1AP1 SERF1B SIN3B C15orf40 EPB41 GPALPP1 SPATC1L TPP1 APCDD1 SLC40A1 APLF ITGB4 NSD2 AGAP4 USF2 MTURN FBN1 ABLIM3 RBM41 TBC1D3K ARHGAP42 TCF7L2 THNSL2 ZFYVE1 ZNF248 MXI1 NEGR1 PRDX2 PRIMPOL PDE4A ACAD11 ZHX1-C8orf76 MAF EMILIN2 CDKL2 SOX12 PAK3 BCAS3 IK PREX2 WDR20 MYCBP2 FMR1 SEMA3C ITFG2 SMG6 SPRED2 STX17 GON4L ZNF512B DOCK1 OLFML1 CCDC92 PRICKLE1 ENOX1 ZNF500 FBXO4 ZBED11 SMARCC2 USP24 ICE1 ZNF417 ZC2HC1A CNPY3 DVL2 DPEP2 TSPYL2 TNFSF4 ZNF680 ZKSCAN1 EP400 RNF150 PRDX6 HVCN1 ZNF844 C2orf92 SLC5A4 CC2D2A RBM6 ZDHHC14 TMX4 ESR1 DDR2 ZFP90 ATM MSRB1 ADD3 FRMD3 URI1 CARD6 HOXA11 KIF3A FUBP3 GUCY1A1 CDKL1 SH3YL1 CRBN RBMS2 CACNB2 STX2 GPATCH2 BSG FAM185A CEP68 TCF4 NDC80 ZNF91 ZSCAN5A PYROXD2 ARNT AMDHD2 GPR107 ZFP14 METTL4 ZNF737 FAM149B1 ZBTB20 FLYWCH1 TXNL1 ADGRL1 PRELID2 PPL LETMD1 MAPK10 PNPLA7 IDE GASK1B SLC25A35 ZNF436 NEURL1 ZBTB37 TAF1 OCEL1 DCP2 LRRC27 ALDH6A1 GAL3ST4 SMIM17 DAPK1 SIRT3 ZNF471 BBS1 BCKDHB MIMS2 DNAJC4 PRRT1 GDF11 KCTD7 ZNF148 MAMSTR PIGG TMEM135 RABL2A CBFA2T2 TMCC1 PRR12 ZNF717 ZNF345 CTTNBP2 EVA1C ARID2 FTH1 PRRT2 ZNF227 NAA11 ARLN UBR5 OXR1 SPEN EIF4EBP3 SORBS3 SNAP29 RHOBTB2 AMZ2 ZNF776 ZNF805 USF3 BCLAF3 NDUFB10 RASSF9 ZNF383 ZNF880 VMAC RNF168 TIMM10B PDK2 NPIPB12 CREBRF ZCRB1 ARPC4-TTLL3 BKGD VIT LUC7L2 TRMT2B
